Paper: PMC8184333
Source: Rummagene, which extracts columns of genes from supplementary tables. Genes are given as human symbols even where the study used another organism, and not in the table's order.

Column: SCI2021-8886854.nxml--Marker
Caption: and STRO-1, but negative for CD11b, CD14, CD19, CD34, CD45, CD79, CD106, and HLA-DR (**Table 1**)  Surface markers of human dental stem cellsCD3CD9CD10CD11bCD13CD14CD18CD19CD24CD29CD31CD33CD34CD38CD39CD44CD45CD49dCD49fCD54CD56CD59CD63CD68CD71CD73CD79CD81CD90CD105CD106CD117CD133CD140αCD140bCD144CD146CD150CD166CD184CD197CD271CD309CD324STOR-1HLA-DR
Genes (37): ALCAM, ANPEP, CCR7, CD14, CD19, CD24, CD33, CD34, CD38, CD44, CD59, CD63, CD68, CD81, CD9, CDH1, CDH5, CXCR4, ENTPD1, ICAM1, ITGA6, ITGB1, ITGB2, KDR, KIT, MCAM, MME, NCAM1, NGFR, NT5E, PECAM1, PROM1, PTPRC, SLAMF1, TFRC, THY1, VCAM1
